Source: Rummagene, which extracts columns of genes from supplementary tables. Genes are given as human symbols even where the study used another organism, and not in the table's order.

Genes (13): ALKBH5, CD44, FTO, GAPDH, HSD17B11, KLF4, NGFR, POU5F1, PROM1, SOX2, SOX9, THY1, YTHDF1
Column: 13578_2022_798_MOESM1_ESM.docx-1-Gene
Caption: The cancer and paracancerous tissue samples were collected in sterile conditions from **1**  Additional file 1: Table S1. General characteristics of 107 patients with esophageal squamous cell carcinoma. Table S2. Primer sequences for detection genes. Table S3. The relationship between general characteristics and FTO expression level in ESCC patients. Table S4. Univariate and multivariate analyses of overall survival in ESCC patients

Paper: PMC9107638
